Gene lists read by software from the paper's tables and supplementary files (Rummagene). Names were converted to human gene symbols, whatever the organism studied; row order is not kept.

Genes (6): BMP2 CTSK NFATC1 GAPDH COL1A1 RUNX2
Column: mmc1.docx-1-Gene

Paper: PMC13720482
